Paper: PMC12307167
Source: Rummagene, which extracts columns of genes from supplementary tables. Genes are given as human symbols even where the study used another organism, and not in the table's order.

Column: SupplementaryFile2.pdf-1-Unnamed_0
Genes (38): ACTB, ANGPT1, APP, ASCL1, CAMK2N1, COX5A, DBI, DDX21, DUSP1, EGR1, FOS, GADD45G, GLUL, HLA-A, HLA-E, HSP90AA1, HSPB1, HSPH1, JUN, KLF4, KLF6, MIF, ODC1, PAM, PEG3, PSMB8, RHOA, RHOB, RPL22L1, RPL37, RPL38, RPL7A, RPS26, RPSA, SERPINE1, SERPINH1, SPP1, ZFP36

Column: SupplementaryFile2.pdf-3-Unnamed_0
Genes (35): ACTB, AEBP1, ALDOA, APOE, APP, ATF3, CEBPB, COX4I1, DBI, DLK1, DNAJB4, DUSP1, EGR1, FOS, FOSB, HSP90AA1, HSP90B1, HSPA5, HSPA8, HSPE1, IGFBP5, JUN, JUNB, KLF4, MIF, NR4A1, NR4A2, ODC1, POMC, PPIA, PRL, RHOA, RPS14, SERPINE1, SOCS3

Column: SupplementaryFile2.pdf-4-Unnamed_0
Genes (35): COX4I1, COX5A, COX8A, EGR1, FAU, NDUFB3, NDUFS3, PSMB3, PSMB8, RPL10, RPL11, RPL13A, RPL17, RPL21, RPL23, RPL26, RPL30, RPL35A, RPL38, RPL4, RPL41, RPL7, RPL7A, RPL9, RPS10, RPS18, RPS19, RPS21, RPS23, RPS26, RPS27A, RPS29, RPS8, RPSA, UQCR11

Column: SupplementaryFile2.pdf-5-Unnamed_0
Genes (40): APOE, ARC, ATF3, B2M, BTG2, CD74, CEBPB, CITED2, DUSP1, EGR1, FOS, GLUL, HLA-A, HSP90B1, IER2, IFITM3, IGFBP5, JUN, JUNB, JUND, KLF6, LCN2, MIA, NFKBIZ, NR4A1, NR4A2, ODC1, PHLDA1, POMC, PRL, PSMB8, RBPMS, RHOA, RND3, RPSA, SERPINE1, SOCS3, SOX4, SPP1, ZFP36

Column: SupplementaryFile2.pdf-6-Unnamed_0
Genes (40): ANGPT1, ARC, ATF3, BTG2, CEBPB, CGA, CHGB, DDX5, DUSP1, EEF1A1, EGR1, EPCAM, FOS, FOSB, GAL, GLUL, IER2, IGFBP5, JUN, JUNB, JUND, LCN2, NR4A1, NR4A2, ODC1, PHLDA1, PLAGL1, PRL, PSMB3, RGS2, RHOA, RHOB, SCG2, SERPINE1, SOCS3, SOX4, SPP1, TXNIP, ZFP36, ZFP36L2

Column: SupplementaryFile2.pdf-8-Unnamed_0
Genes (20): APP, ATF3, CGA, DUSP1, EGR1, FOS, HSP90B1, HSPA5, JUN, JUNB, KLF6, LHB, NR4A1, NR4A2, PHLDA1, POU1F1, PRL, RGS2, SERPINE1, SPP1

Column: SupplementaryFile2.pdf-9-Unnamed_0
Genes (34): APP, BTG2, C1QA, CD74, CEBPB, CHGA, CITED2, DDX5, DUSP1, EGR1, FOS, FOSB, GADD45G, HSPA5, IER2, IFITM3, IGFBP5, JUN, JUNB, KLF6, LCN2, MIF, NR4A1, ODC1, PHLDA1, POU1F1, PRL, PSMB8, SERPINE1, SOCS3, SPP1, TXNIP, ZFP36, ZFP36L2

Column: SupplementaryFile2.pdf-10-Unnamed_0
Genes (22): ALDOA, APP, CEBPB, DLK1, EGR1, FOS, GAL, GNAS, HSPA5, JUN, JUNB, JUND, LHB, POMC, PRDX1, PRL, PSMB3, SERPINE1, SOCS3, SPP1, TSHB, ZFP36

Column: SupplementaryFile2.pdf-14-Unnamed_0
Genes (19): ANGPT1, C1QA, CITED2, EGR1, FOS, FOSB, GPX3, HSP90AB1, HSPA5, JUN, JUNB, KLF2, LHB, POMC, PRL, PSMB8, SERPINE1, SOX4, TXNIP
